Gene lists read by software from the paper's tables and supplementary files (Rummagene). Names were converted to human gene symbols, whatever the organism studied; row order is not kept.

Genes (10): SELENOO, SELENOT, SECISBP2, SELENOF, SELENOS, SELENOK, SELENOI, SELENOH, SELENOW, SELENOM
Column: 41467_2023_43851_MOESM4_ESM.xlsx-Supplementary_Fig_2-Unnamed_1
Caption: Source Data

Paper: PMC10693596
